Paper: PMC5895601
Gene lists read by software from the paper's tables and supplementary files (Rummagene). Names were converted to human gene symbols, whatever the organism studied; row order is not kept.

Column: 41391_2017_Article_16.nxml--Gene
Caption: and were able to detect a total of 20 N-linked glycosylated related enzymes (Table **1**)  N-glycosylated related enzymes identified in global iTRAQ dataDAD1B4GALT1MAN2A1PRKCSHRPN1RPN2MOGSB4GALT3DPM1ALG3GANABST8SIA5DPM3UGGT1ALG8ALG2RFT1STT3BFUT8
Genes (19): ALG2, ALG3, ALG8, B4GALT1, B4GALT3, DAD1, DPM1, DPM3, FUT8, GANAB, MAN2A1, MOGS, PRKCSH, RFT1, RPN1, RPN2, ST8SIA5, STT3B, UGGT1
